Paper: PMC3077368
Source: Rummagene, which extracts columns of genes from supplementary tables. Genes are given as human symbols even where the study used another organism, and not in the table's order.

Column: pgen.1001365.s002.xls-candidate_genes_with_pvalues-Gene; pgen.1001365.s001.xls-CandidateGenesOnly-candidategenes_Gene
Caption: total of 279 candidate genes (complete analysis of human accelerated non-coding regions provided in **Dataset S2**)  Complete Non-Coding Screen Analysis.(9.86 MB XLS)  Click here for additional data file
Genes (199): ABCA1 ACVR2B ADH1A ADH1B ADRB2 AGT ALDH2 APOA1 APOA4 APOA5 APOB APOC2 APOC3 APOE ATF2 BDNF BIRC2 CAV1 CCL2 CCR5 CEACAM6 CETP CFHR1 CHRNA4 CRH CRHBP CRHR1 CRHR2 CSF1 CSF1R CSF2 CSF2RA CSF2RB CSF3 CSF3R CXCL8 CYP11A1 CYP17A1 CYP1A1 CYP1A2 CYP1B1 CYP2A6 CYP2D6 CYP2E1 DCC DEFB1 DHCR24 DHCR7 DHFR DRD2 EDN1 EDN2 ELANE ENPP2 EPHX1 ERAP1 ESR1 ESR2 F2 F5 FAS FOLR1 FST GABBR2 GART GNB3 GSTT1 HHIP HLA-B HLA-G HNRNPA1 HPGD HPR HSD11B1 HSP90AA1 HSPA1A HTRA3 ICAM1 IFNGR1 IL10 IL10RA IL10RB IL11 IL12A IL13 IL15 IL16 IL17A IL18 IL1A IL1B IL1R1 IL1R2 IL1RN IL2 IL2RA IL2RB IL4 IL4R IL5 IL6 IL6R KCNN3 LCAT LDLR LIPC LPL LTA LTB MAFF MBL2 MIF MMP1 MMP2 MMP3 MMP8 MMP9 MTHFD1 MTHFR MTR MTRR NAMPT NAT1 NAT2 NF1 NNMT NOS2 NOS3 NQO1 NR1H3 NR2C1 NR3C1 NTF3 NTF4 OPRM1 OXT OXTR PAPPA PAPPA2 PGR PLA2G2A PLA2G4A PLA2G4B PLA2G4C PNCK POMC PPARG PRG2 PRL PRLR PROC PTAFR PTCH2 PTGER1 PTGER2 PTGER3 PTGER4 PTGES PTGES2 PTGFR PTGIS PTGS1 PTGS2 RFC1 RLN1 RLN2 RLN3 RXFP1 RXFP2 RXFP3 RXFP4 S100A9 SERPINH1 SHMT1 SLC19A3 SRSF1 STS TGFB1 TGFB2 TGFB3 TGFBR1 TGFBR2 TLR2 TLR3 TLR4 TLR5 TLR7 TLR8 TLR9 TNF TNFAIP3 TNFRSF1A TNFRSF1B TNFSF13B TRADD TRAF1 TRAF2 TREM1 VEGFA

Column: pgen.1001365.s002.xls-candidate_genes_with_pvalues-Ensembl_Gene_ID
Genes (191): ABCA1 ACVR2B ADH1A ADH1B ADRB2 AGT ALDH2 APOA1 APOA4 APOA5 APOB APOC3 APOE ATF2 BDNF BIRC2 CAV1 CCL2 CCL8 CCR5 CEACAM6 CETP CFHR2 CGB3 CHRNA4 CRH CRHBP CRHR1 CRHR2 CSF1 CSF1R CSF2 CSF2RA CSF2RB CSF3 CSF3R CXCL8 CXCR1 CYP11A1 CYP17A1 CYP1A1 CYP1A2 CYP1B1 CYP2A7 CYP2D6 CYP2E1 DCC DHCR24 DHCR7 DRD2 EDN1 EDN2 ELANE ENPP2 EPHX1 ERAP1 ESR1 ESR2 F2 F5 FAS FOLR1 FST GABBR2 GART GNB3 HHIP HLA-G HNRNPA1 HPGD HSD11B1 HSP90AA1 HSPA1L HTRA3 ICAM1 IFNG IFNGR1 IL10 IL10RA IL11 IL12A IL13 IL15 IL16 IL17A IL18 IL1A IL1B IL1R1 IL1R2 IL1RN IL2 IL2RA IL2RB IL4 IL4R IL5 IL6 IL6R JMJD7-PLA2G4B KCNN3 LDLR LIPC LPL MAFF MBL2 MMP1 MMP2 MMP3 MMP8 MMP9 MTHFD1 MTHFR MTR MTRR NAMPT NAT1 NAT2 NF1 NFKB1 NNMT NOS2 NOS3 NQO1 NR1H3 NR2C1 NR3C1 NTF3 OPRM1 OXT OXTR PAPPA PAPPA2 PGR PLA2G2A PLA2G4A PLA2G4C PNCK POMC PPARG PRG2 PRL PRLR PROC PTAFR PTCH2 PTGER1 PTGER2 PTGER3 PTGER4 PTGES PTGES2 PTGFR PTGIS PTGS1 RFC1 RLN1 RLN2 RLN3 RPAIN RXFP1 RXFP2 RXFP3 RXFP4 S100A9 SERPINH1 SHMT1 SLC12A4 SLC19A3 SRSF1 STS TGFB1 TGFB2 TGFB3 TGFBR1 TGFBR2 TLR2 TLR3 TLR4 TLR5 TLR7 TLR8 TNFAIP3 TNFRSF1A TNFRSF1B TNFSF13B TRADD TRAF1 TRAF2 TREM1 VEGFA

Column: pgen.1001365.s001.xls-CandidateGenesOnly-Ensembl_ID
Caption: genes significantly accelerated along the human-chimpanzee ancestor lineage (complete analysis of dN/dS provided in **Dataset S1**)  Complete Coding Screen Analysis.(15.64 MB XLS)  Click here for additional data file
Genes (111): ACVR2B ADRB2 AGT ALDH2 CAV1 CCL2 CHRNA4 CRHBP CRHR1 CRHR2 CSF1 CSF2 CSF2RB CSF3 CSF3R CYP1A1 CYP1A2 CYP1B1 CYP2E1 DHCR24 DHCR7 DRD2 EDN1 EDN2 ENPP2 ERAP1 ESR1 ESR2 F2 FAS FOLR1 FST GABBR2 GART GNB3 HHIP HPGD HSP90AA1 HTRA3 ICAM1 IFNG IFNGR1 IL10 IL10RA IL12A IL13 IL15 IL17A IL18 IL1A IL1B IL1R1 IL1R2 IL1RN IL2 IL2RA IL4 IL4R IL6 IL6R KCNN3 LIPC LPL MAFF MMP2 MMP8 MMP9 MTHFR MTR MTRR NF1 NFKB1 NNMT NOS3 NR1H3 NR2C1 NR3C1 NTF3 OPRM1 OXT OXTR PAPPA PAPPA2 PGR PLA2G4A POMC PPARG PRLR PTAFR PTCH2 PTGER3 PTGER4 PTGES PTGES2 PTGS1 RPAIN RXFP3 SERPINH1 SHMT1 SLC19A3 TGFB1 TGFB2 TGFB3 TGFBR1 TGFBR2 TNFRSF1A TNFRSF1B TNFSF13B TRADD TRAF2 TREM1

Column: pgen.1001365.s001.xls-CandidateGenesOnly-HUGO_name
Genes (113): ACVR2B ADRB2 AGT ALDH2 CAV1 CCL2 CHRNA4 CRHBP CRHR1 CRHR2 CSF1 CSF2 CSF2RB CSF3 CSF3R CYP1A1 CYP1A2 CYP1B1 CYP2E1 DHCR24 DHCR7 DRD2 EDN1 EDN2 ENPP2 ESR1 ESR2 F2 FAS FOLR1 FST GABBR2 GART GNB3 GSTT1 HHIP HOXA10 HPGD HSP90AA1 HTRA3 ICAM1 IFNG IFNGR1 IL10 IL10RA IL10RB IL12A IL13 IL15 IL17A IL18 IL1A IL1B IL1R1 IL1R2 IL1RN IL2 IL2RA IL4 IL4R IL6 IL6R KCNN3 LIPC LPL MAFF MMP2 MMP8 MMP9 MTHFR MTR MTRR NF1 NFKB1 NNMT NOS3 NR1H3 NR2C1 NR3C1 NTF3 NTF4 OPRM1 OXT OXTR PAPPA PAPPA2 PGR PLA2G4A POMC PPARG PRLR PTAFR PTCH2 PTGER3 PTGER4 PTGES PTGES2 PTGS1 RXFP3 SERPINH1 SHMT1 SLC19A3 TGFB1 TGFB2 TGFB3 TGFBR1 TGFBR2 TNFRSF1A TNFRSF1B TNFSF13B TRADD TRAF2 TREM1
